Paper: PMC5790366
Source: Rummagene, which extracts columns of genes from supplementary tables. Genes are given as human symbols even where the study used another organism, and not in the table's order.

Column: koni-07-03-1404217-s001.docx-1-Alteration
Caption: Supplemental_Tables_and_figures.docx
Genes (11): PDGFRA, ERBB4, TSC1, TP53, CTNNA1, PTCH1, JAK2, CDKN2A, KDR, SMO, PTEN
